Gene lists read by software from the paper's tables and supplementary files (Rummagene). Names were converted to human gene symbols, whatever the organism studied; row order is not kept.

Genes (27): ABAT ACAD8 ACADL AFF3 CAMK1 CNTNAP2 COL28A1 DLGAP1 EFCAB12 EHHADH FAM13C FAM3B GLB1L3 INPP4B KCNH6 LPAR3 MTOR NCAPD3 POTEC POTED RLN1 RLN2 SLC13A3 SPON2 TBC1D4 TFF3 TMEFF2
Column: 12943_2015_314_MOESM1_ESM.docx-1-Correlated_Genes

Paper: PMC4342943
